Source: Rummagene, which extracts columns of genes from supplementary tables. Genes are given as human symbols even where the study used another organism, and not in the table's order.

Genes (295): ABCA8, ABCD2, ACAP1, ACKR1, ADCYAP1, ADH1A, ADH1B, ADH4, ADIPOQ, ALKAL2, AOAH, AOX1, APOBEC3H, APOH, AQP4, ARHGAP15, ARX, ASPA, ASTN1, ATP1A2, BEND4, BEX1, BLK, BTLA, C7, CA9, CACNA1B, CADM3, CARMIL2, CCL14, CCL19, CCL21, CCL5, CCR2, CCR4, CCR5, CCR7, CD19, CD1C, CD2, CD22, CD247, CD27, CD28, CD300LG, CD36, CD38, CD3D, CD3E, CD3G, CD40LG, CD48, CD5, CD6, CD69, CD7, CD79A, CD79B, CD8A, CD8B, CD96, CDHR1, CHI3L2, CHRDL1, CHRDL2, CIDEA, CLDN18, CLEC10A, CLEC17A, CLEC9A, CLIC3, CMA1, CNR1, CNR2, CNTFR, COL17A1, CR1, CR2, CRHBP, CST1, CTSG, CTSW, CXCL13, CXCL9, CXCR5, CXCR6, DCANP1, DNASE1L3, DPT, DQX1, DTHD1, EOMES, ESPN, FABP4, FAM107A, FASLG, FCER2, FCMR, FCRL1, FCRL2, FCRL3, FCRL5, FCRL6, FCRLA, FDCSP, FIBCD1, FLT3, GFAP, GFRA1, GHRL, GIMAP5, GIMAP7, GP1BA, GPM6A, GPR15, GPR171, GPR174, GPR18, GRAP2, GZMA, GZMB, GZMH, GZMK, GZMM, HMGCLL1, HPD, IBSP, IGF1, IGFL2, IGFL3, IKZF1, IKZF3, IL18RAP, IL7R, IRF4, ITGAD, ITGAL, ITK, ITM2A, ITPKA, JAKMIP1, JCHAIN, KCNA3, KCNH6, KIF19, KLB, KLHL14, KLK7, KLK8, KLRB1, KLRC1, KLRG1, KLRK1, KRT14, KRT16, KRT6A, LAX1, LBP, LCN10, LEP, LILRA4, LMO3, LRRC2, LY9, MADCAM1, MAL, MAP4K1, MMRN1, MRAP, MS4A1, MSLN, MYRIP, MZB1, NCAM1, NCR3, NEFL, NELL2, NIBAN3, NKG7, NPHS1, NSG2, NUGGC, OGN, ONECUT3, P2RX5, P2RY10, P2RY8, PACSIN1, PAEP, PAX5, PDCD1, PI16, PITX1, PKHD1L1, PLA2G2A, PLA2G2D, PLCXD3, PLIN1, PLIN4, PLP1, PNCK, PNMA3, POU2AF1, PPFIA4, PRKCB, PRKCQ, PTPRCAP, PTPRT, PTX3, PYHIN1, RAB39B, RAB3C, RASGRP2, RBP5, RELN, RERGL, RGL4, RHOH, RIPOR2, RTP5, S100P, SACK1A, SAMD3, SCARA5, SCML4, SCN4A, SDR16C5, SELE, SELL, SELP, SEPTIN1, SFRP1, SH2D1A, SIRPG, SIT1, SLA2, SLAMF1, SLAMF6, SLAMF9, SLC1A2, SLC2A2, SLC4A10, SLC7A10, SLC7A14, SLC9A4, SLCO4A1, SNTG2, SOX11, SOX21, SPIB, SPRR1A, SPRR1B, STAB2, STAP1, STAT4, SVOP, SYT8, TAC1, TACR1, TARP, TBC1D10C, TBX21, TCL1A, TESPA1, THEMIS, THRSP, TIGIT, TIMD4, TLL1, TLR10, TNFRSF13B, TNFRSF17, TNFRSF6B, TNNT3, TNS4, TPO, TRAF3IP3, TRARG1, TRAT1, TSPAN7, UBASH3A, UGT2B15, UNC80, VEGFD, VIPR2, VIT, VPREB3, VTN, WNT7A, XCL2, XPNPEP2, ZAP70, ZNF683, ZNF80, ZNF831
Column: Table_1.xls-Table_S1_txt-Gene
Caption: cell high infiltration group and 40 genes were down-regulated ( Figures 1E, F and **Supplementary Table S1**)  Click here for additional data file

Genes (247): ABCA6, ABCA8, ABCA9, ABHD17C, ACKR1, ADAM23, ADAMTS8, ADAMTSL5, ADM, AGR2, AIF1L, AKR1B10, AKR7A3, AKR7L, ALDH3A1, ANGPTL1, ANK2, ANO7, ANXA10, AOAH, AOC1, AOX1, APLNR, ARHGEF39, ARL14, ATP10B, ATP1A2, B3GNT4, BAIAP2L2, BCAS1, BCHE, BEX1, BIK, BMPER, C4BPB, C6, C7, CA12, CA9, CAPN8, CARMIL2, CCL2, CCL21, CCN5, CCR2, CCR5, CD163, CD22, CD36, CD3G, CD48, CD79A, CD79B, CD8A, CD8B, CD96, CEACAM5, CEL, CFP, CHIT1, CHL1, CHRDL1, CILP, CKMT1A, CKMT1B, CLDN18, CLEC10A, CLIC3, CMKLR1, CNR1, COL14A1, COL17A1, CR1, CRYBG2, CST1, CTRL, CUZD1, CXCL12, CXCR5, CXCR6, CYP1B1, CYP3A5, DMBT1, DNAH2, DPT, EGLN3, ERP27, ESPN, FA2H, FABP4, FAM107A, FAM110D, FCMR, FCN1, FOSB, FOXL1, FREM1, GALNT16, GAPT, GATA4, GCKR, GIMAP7, GNG4, GPR171, GPR35, GPX2, GSDMB, GZMK, GZMM, HKDC1, HOXB9, HP, HS6ST2, HSD11B1, HYAL1, IGF1, IGSF9, IHH, IKZF1, IL1R2, IL33, IL6, INA, IQGAP3, IRX5, ITPKA, KCNJ5, KCNK3, KIF1A, KL, KLF15, KLK10, KLRG1, KLRK1, LHFPL4, LIME1, LMO3, LRRC10B, LRRC2, LRRC66, LYVE1, MADCAM1, MAP4K1, MEDAG, MLPH, MMRN1, MPEG1, MSLN, MST1R, MUC1, MUC13, MYEOV, MYO1A, MYRIP, NGFR, NLGN4X, NPC1L1, NR1I2, NR4A3, NRCAM, NRXN1, NTRK2, NTSR1, OSR1, P2RY10, P2RY8, PACSIN1, PADI1, PAK3, PCSK1, PDE4C, PEG10, PITX1, PLA2G10, PLA2G2A, PLAAT5, PLAC8, PLCXD3, PLEK2, PLEKHN1, PLIN1, PLIN4, POU2F3, POU5F1, PRKCB, PTK6, PTPRR, PTPRZ1, RAPGEFL1, RASAL1, RASGRP2, RELN, RIPOR2, RNF183, RNF39, RSPO3, RYR1, S100A14, S100A5, S100P, SACK1A, SACK1E, SDCBP2, SDR16C5, SELE, SELP, SERPINB5, SFN, SFRP1, SIT1, SLAMF1, SLC6A17, SLC6A8, SLIT1, SLIT3, SMIM24, SSTR1, ST6GALNAC1, STAG3, STAT4, SULT1B1, SULT1C2, SV2B, TFF1, TFF3, TMEM150B, TMEM255A, TMEM92, TMPRSS4, TNFSF8, TNXB, TRIM15, TRIM29, TRIM54, TRIM7, TSPAN1, UNC79, VILL, VIPR2, VSIG1, VSIG2, VTN, WDFY4, XKR9, ZAP70, ZNF385D, ZNF488
Column: Table_2.xlsx-工作表1-Gene
Caption: checkpoints, tumor mutation burden (TMB), Ferroptosis-related mRNA and m6A related mRNAs were performed ( **Table S2**)  Click here for additional data file

Paper: PMC8828571
